Paper: PMC9177954
Source: Rummagene, which extracts columns of genes from supplementary tables. Genes are given as human symbols even where the study used another organism, and not in the table's order.

Column: fcimb-12-886901.nxml--Cytokine
Caption: and blood cytokine levels from Puma+/+ and Puma-/- mice were quantitated 24 hours p.i. (**Table 2**)  Pro-inflammatory cytokine profile of Puma-/- mice during early innate immune responseBloodG-CSFGM-CSFIL-1αIL-1βIL-2IL-4IL-5IL-6IL-9IL-10IL-12 (p40)IL-12 (p70)IL-13IL-15IL-17IP-10KCMCP-1MIP-1αMIP-1βMIP-2RANTESTNF-αIFN-ϒ
Genes (13): CALCA, CCL2, CCL5, CXCL10, IL10, IL13, IL15, IL17A, IL2, IL4, IL5, IL6, IL9
